Paper: PMC10610385
Gene lists read by software from the paper's tables and supplementary files (Rummagene). Names were converted to human gene symbols, whatever the organism studied; row order is not kept.

Column: pharmaceutics-15-02473.nxml--Transporter
Caption: (tissue and cells) has been reviewed here with more emphasis on FDA-recommended uptake transporters. **Table 1**  Uptake transporters proteomics in human blood–brain barrierSDSLC22A1SLC22A2SLC22A3SLC3A2SLC10A2SLC1A4SLC1A5SLC38A1SLC38A2SLC38A4SLC6A12SLC22A17SLC7A1SLC28A2SLC28A1SLC6A8SLC28A3SLC22A16SLC44A1SLC44A2SLC1A3SLC1A1SLC29A1SLC29A2SLC27A1SLC27A2SLC27A3SLC22A15SLC6A13SLC2A2SLC2A4SLC7A5SLC7A6SLC47A1SLC47A2SLC16A1SLC16A10SLC16A7SLC16A3SLC16A4SLC16A5SLC16A2ABCC4SLC6A2SLC10A1SLC22A6SLC22A7SLC22A8SLC22A11SLC22A10SLC22A9SLCOSLCO1A2SLCO1B1SLCO1B3SLCO1C1SLCO2B1SLCO3A1SLCO4A1SLCO4C1SLCO5A1SLCO6A1SLC22A13SLC22A14SLC22A4SLC22A5SLC51ASLC46A1SLC15A1SLC15A2SLCO2A1SLC15A3SLC29A4SLC19ASLC19A1SLC6A4SLC22A18SLC6A6TFRCSLC22A12SLC7A11
Genes (61): SLC16A2, SLC29A2, SLC22A14, SLC27A3, SLC10A2, SLC38A1, SLCO1B3, SLCO3A1, SLC46A1, ABCC4, SLC29A4, SLCO4C1, SLC22A15, SLC28A2, SLC2A2, SLC10A1, LAT2, SLCO1B1, SLC1A3, SLC44A2, SLC27A1, SLC22A9, RFC1, SLC2A4, SLC28A3, SLC1A5, SLCO2A1, SLC38A4, SLCO2B1, SLC27A2, SLC28A1, SLC22A12, SLCO6A1, SLC29A1, SLCO5A1, SLC22A4, SLC22A7, SLC44A1, SLC7A11, SLC16A10, SLC15A3, SLC22A5, SLC47A1, SLC1A1, SLCO1A2, SLC47A2, SLC22A13, SLCO4A1, SLC22A8, SLC22A17, SLC15A1, SLC67A1, SLC1A4, SLC38A2, SLC22A10, SLCO1C1, SLC6A6, SLC15A2, SLC6A4, SLC16A7, SLC6A12
